Paper: PMC4146543
Gene lists read by software from the paper's tables and supplementary files (Rummagene). Names were converted to human gene symbols, whatever the organism studied; row order is not kept.

Column: pone.0105797.s001.xls-Differential_proteins-Gene_Name
Caption: 1 up-regulated protein. Descriptions of the 18 differentially expressed proteins identified are presented in **File S1**  Proteins identified by MALDI TOF/TOF. (XLS)  Click here for additional data file
Genes (16): ACTB, ACTG1, ANXA2, CCT4, EEF1A1, EIF4A2, ENO3, FSCN1, HNRNPA1, HSP90AA1, PA2G4, PPP2R1B, RACK1, RNH1, SRSF7, TUBB4A

Column: pone.0105797.s001.xls-Other_proteins_identified-Gene_Name
Genes (63): ACTB, ADSL, AKR1B1, ALDOA, ANXA2, ANXA5, APRT, ARF1, C1QBP, CALM2, CCT6A, CCT7, CKB, EEF1B2, EEF1D, EEF1G, EIF3B, EIF5A, ENO1, FSCN1, GAPDH, HPRT1, HSPA1A, HSPA8, HSPD1, IPO5, KRT8, LDHA, LGALS1, NAP1L1, NPM1, NUDC, PFN1, PKM, PPA1, PPIA, PPIB, PSMB2, PSMB6, PSMD5, PSME2, RAD23B, RAN, RCN1, RPLP2, RPS12, RPSA, S100A4, SDHA, STRAP, SUMO3, TPI1, TPM3, TPM4, TUBA1A, TUBB, TUFM, TXNDC17, UBE2M, VDAC1, YWHAB, YWHAE, YWHAZ
